Source: Rummagene, which extracts columns of genes from supplementary tables. Genes are given as human symbols even where the study used another organism, and not in the table's order.

Genes (34): NFASC IMPA2 AURKB BEX3 TOP2A TNNT2 FGF8 KANK4 SOX8 ASS1 PDLIM4 ARHGAP8 BEX1 LMCD1 FBXO5 MYOG PRDX2 LGALS1 VAMP5 YBX1 NEU4 SCRIB MYMX TNNI1 H2AX MKI67 TTN NOS1 NKAIN4 RAC1 MYOD1 HMGB2 C1orf105 SLC25A6
Column: 13059_2018_1438_MOESM2_ESM.xlsx-Table_S2-Table_S2_39_gens_preferring_ZINB_and_expression_differences_between_2_clusters_using_Wilcoxon_rank_sum_test
Caption: Although the datasets of Ziegenhain et al. [1**2**]  This file includes all supplementary tables. (XLSX 1530 kb)

Genes (33): NEU4 ARHGAP8 TNNI1 SLC25A6 LMCD1 SOX8 C1orf105 TOP2A NKAIN4 MYOD1 NOS1 VAMP5 HMGB2 MKI67 FGF8 MYOG SCRIB IMPA2 BEX3 TTN PDLIM4 TNNT2 RAC1 FBXO5 PRDX2 LGALS1 KANK4 H2AX ASS1 NFASC YBX1 BEX1 AURKB
Column: 13059_2018_1438_MOESM2_ESM.xlsx-Table_S2-Unnamed_1
Caption: Although the datasets of Ziegenhain et al. [1**2**]  This file includes all supplementary tables. (XLSX 1530 kb)

Genes (35): CCR5 S100A4 CFH HLA-DPA1 MAP3K5 CXCR3 CD58 GZMK TNFRSF1B MAF GZMA CD74 SLAMF1 CXCR5 TBX21 RGS1 LGALS3 HLA-DRB1 CDKN1A LGALS1 FAS IL10RA HLA-DRA IFNG NOD2 DUSP5 IL2RB TOX PTGER2 TNF STAM CCR6 LY96 DUSP4 CD63
Column: 13059_2018_1438_MOESM2_ESM.xlsx-Table_S10-Table_S10_DE_results_between_Tm_and_Tn_among_37_know_DE_genes
Caption: Although the datasets of Ziegenhain et al. [1**2**]  This file includes all supplementary tables. (XLSX 1530 kb)

Genes (36): GZMA CD74 CCR5 MAF CXCR3 SLAMF1 STAM TOX RGS1 HLA-DRA CDKN1A IL2RB CCL5 HLA-DRB1 CD58 HLA-DPA1 LGALS3 TNF LGALS1 NOD2 IL10RA LY96 CFH TNFRSF1B DUSP4 TBX21 DUSP5 CCR6 PTGER2 GZMK FAS S100A4 MAP3K5 CD63 CXCR5 IFNG
Column: 13059_2018_1438_MOESM2_ESM.xlsx-Table_S10-Unnamed_1
Caption: Although the datasets of Ziegenhain et al. [1**2**]  This file includes all supplementary tables. (XLSX 1530 kb)

Genes (914): LOXL3 CHST3 SRC KAZN SMYD1 SSBP3 NPAS1 ZNF804A CCDC80 ADAMTS15 PAPPA SORCS2 IFIT2 MEGF9 UGCG TEX19 DHRS2 SUSD5 COL5A1 POPDC3 CAPN5 CREBRF CNIH2 SERPINE1 SH2D3C SIGIRR REEP2 ZBTB20 AP5B1 ITGAV ELAPOR2 COL3A1 KCNJ12 OCLN BAMBI KRT40 FOSL1 CD36 LIN7A WWTR1 EXOC3L1 LGALS3 NHERF1 DYNC1I1 CC2D2A CDKN2D EMP3 FSTL1 PAX2 CRIP2 TMSB10 PLEKHF1 POPDC1 TOX GPRIN1 TIAM2 FNDC3B PACS1 TIPARP TFDP2 NFKBIZ KAZALD1 AXL MYADML2 LPAR4 UCHL1 EMID1 P3H1 FAIM2 PRRX1 TNNC2 TCEA3 IL1RAPL1 FCGRT TGFBR3L BBX SERPINB1 CES1 SPON2 NKAIN3 ACSM3 SH3RF3 ZNF462 RBPMS PLEKHS1 ANXA11 CCDC50 VGLL4 COL16A1 SEMA4F APOL2 NXN MAFF BST1 DRAM1 VCAN FUT3 ARRDC2 RGS10 PXDC1 MCAM CASP4 CSPG4 PDGFRB NUCB2 MLIP CDKN2A CTSH FN1 WASF3 DPY19L1 TAPBP DUSP5 SLC1A5 MISO1 PGPEP1 FATE1 CYRIA SLC48A1 PRKCE MAGI3 SCN3B FLRT3 PAX7 CSRNP1 BCAS4 PXMP4 DGLUCY SOCS3 TNNI1 PLSCR1 FRMD6 C1QL1 TSHZ1 PRR5 CALHM5 HHAT IFIT5 GRAP CST3 DDX60L SERINC2 S1PR2 S100A4 KRT7 SIPA1 ETS1 CAV2 NCOA7 GLIS3 ST6GALNAC3 TRIM9 TARS3 RNF24 SRPX LRP1 LGALS3BP FAHD2B LIPG CAVIN1 NOS1 SAMD5 H2AC25 HNRNPU GMFG CCL2 LATS2 ANTXR2 EPB41L4B PHLDA2 COL5A3 GNG2 MMP14 PPP1R14C NPR2 RTL8B ENTREP2 CDKN1C CSRP1 WTIP ABI3BP ENG GSN CDKN1A S100A3 CD302 PITRM1 HTATIP2 CDC42EP1 LOXL1 VAMP5 FAM171B MYO1C RHBDF1 PLEKHH2 LAYN MFAP4 SERPINI1 MME LPP GFM1 FOXC2 MYH13 STRA6 PUS7L PLSCR4 TEX14 CBLB PRKAR2B TMEM54 NACAD DYSF B3GNT5 SIDT2 JPH4 BCHE PTGR3 LIMA1 BICC1 LOXL2 SLC66A2 SLC44A1 SCN1B AFAP1L2 TFPI SH2B3 MT1X CHPF2 LAMA5 LIN7B GPR37 CAST ALOX15 CD79B TRAF5 CTSF LIMS2 CYBRD1 SH3BGRL3 HELZ2 CCDC136 TCHH ART3 GK5 TMEM106C APOE ANKRD29 CLEC11A AACS LRRC17 FOXC1 CLIP3 LMO2 DOK6 GFRA1 TSPAN8 KIAA1549 DOCK8 STMN3 RIN1 KCNMB4 MAP1B MFSD1 TMX4 CPA5 NFE2L1 TBC1D23 DOK4 KCNMB3 GRID2 KITLG SLC27A3 TRIB2 ANXA1 ANXA4 PKIB KRT17 DNAJC22 SMTNL2 LYLDT1 USP2 FOXS1 TMC6 GNB4 SEMA3A ZC3HAV1 IFIT3 SYNGR2 SDC4 SMOC1 DPYD ROBO3 AFM EDN3 GALNT14 ISG20 TMEM132B RNF7 TUFT1 NR2F1 AFP FMN1 SP100 IL1RAPL2 EPS8L1 OLFML2B FERMT3 OLFML3 SSC5D PRKD2 HHIP JAZF1 PTPRJ ADD2 COL1A1 RNF168 NTN4 JUN CROCC ABAT KLF6 PLXNC1 NHLH1 CXXC4 RAI14 TMEM44 IL32 UPP1 LMO7 SCRN1 AEBP1 ARHGEF10L TGFBI EMP1 SYT1 DKK1 ARHGAP24 PCDH18 SMTNL1 LYPD6 CAV3 SH2D5 COMMD2 FAM111A PRCD RARG HEXB SLCO3A1 TBXAS1 HEG1 ATF3 PIP5KL1 EIF5A2 PHLDB3 CCDC24 FURIN ELK3 DHRS7 CFH MMP3 AQP1 CTNND2 TJP2 FAM186A CXorf65 SIM2 CEBPA SLC6A8 KLF9 RBMS2 C1QTNF3 SARM1 KIF1A ETV7 SMAD9 CAMK1 ITGA7 NMB ARHGAP18 MMP2 LTBP2 ITGA3 HR AQP3 CEP112 NANOS1 WNT5A ADRA2A SAMD11 OPTN ISLR CAV1 RGS3 C1orf54 TBC1D19 RCAN1 DDX60 SPOCK3 PDLIM2 SLC33A1 GPX3 SOX5 STK17B ANXA2 MPC1 GLRB VPS37D NRTN DLL1 DNAAF3 FIBCD1 FRAS1 ARHGAP15 SKIL PLK3 CBFA2T3 NCALD CALCOCO1 MYOG FOXA2 CPT1A LOX ZBTB42 IGSF10 ANKDD1A UACA MRC2 TIMP1 CRPPA IFI44 COXFA4L2 VAMP8 LUZP2 NAALADL2 OLFML2A TNIK HMOX1 CITED1 RAB15 ADGRA2 CAPN6 PLXND1 DRAXIN GULP1 KLF5 NAB2 NNMT CACNA1G RNF13 ITGB2 JPH2 MSRB3 ADAMTS4 EDIL3 CYB5A BARX1 FADS2 ABHD5 CCN2 PCSK1N IGFBP2 GSG1 PRXL2C COL27A1 ZIC1 GALNT11 TP53INP2 DHX36 PRRT2 MITF TMEM233 MYOF CLDND1 GREM1 ASRGL1 ABHD17C MLF1 SALL3 PDCD10 ISG15 ITGB5 ST6GALNAC4 RFPL4B RFC5 RASA2 IGSF8 ARL6 TRIM56 PLCXD2 NPB PPARA EIF4A2 MAN2A1 RBMS3 ATP6V0E2 FRMD3 MYL1 EXTL1 LAMB3 TNC KLHL41 DMD ARNT2 SYT11 BCL2L10 HEY1 NMRAL1 ACAP2 SHF BICDL1 GPR176 PCDH7 COL12A1 FADS3 FAM50B ADAMTS7 NXPH4 DPYSL3 FSD1L EMILIN2 GADL1 OLFM1 MTMR7 ASB5 PLEKHA1 MEIS1 SGIP1 PPFIA4 HOXA10 BEX2 ZFP36 FBLN1 PERP RTN1 NUAK1 B2M NACC2 EVA1B TENM3 STING1 GP6 ABI3 NTM ABR GLRX PRTG EPHB3 ZBTB8B GNS UAP1L1 TPPP3 DENND2A MYO6 COL6A2 CAMK2N1 SMURF2 PIK3CA GABRG3 ADGRB2 DGKH CREB5 HSD3B7 IFI6 SRPK3 FST RIN3 PMP22 PTGIS VEGFC PLPP5 AGPAT3 SPIB EFEMP2 SPAG6 RAB3IP HIVEP2 SMAGP RNF180 ANK1 EPHA3 ELL2 XRCC4 CDH8 AKR1C3 MMAA SAT1 PFN2 TAFA5 DNAJB11 ANKRD65 POMGNT2 FBN1 CPXM1 METRNL FAT3 NEU4 PLCL2 GABRB3 COL6A1 RORA GREB1L DNAJB4 CRYAB IFI16 ITM2C MYO7B SOX9 RGR TAGLN SHROOM3 S100A2 MAFK SLC29A2 PAK1 KLF3 ELN FAM171A2 GCNT1 TMEM121 SLC2A9 CDC25B ANKRD1 COL22A1 OAF AK5 HLTF SLC46A3 ZBED11 ALCAM SUN2 CACNA2D3 OLFM2 PTPRF LASP1 PFKP SMIM29 AOPEP SMIM3 NTNG2 BMP4 MAP3K7CL KRT18 TACC2 PALMD CDC50A PCDH19 SCN5A CDRT15 PRNP SP110 RND3 PTX3 CCKBR FOXO6 ACSS2 ATP9B SLC40A1 PHLDB2 LSAMP IL27RA SYT14 STX3 RIDA HTRA1 CD44 NFIC DKK3 IER3 PLK2 NFATC1 ZNF814 THBS1 TIMP2 S100A6 SERPINE2 PID1 NALF1 CCDC102B EHD2 FGF14 A1BG COCH LURAP1 ABCF3 ERFE HOXC9 RFTN1 RNF213 ORAI3 ARSG LHX4 DCHS1 SKOR1 MYO5B PAWR KIFC3 VAT1 ANGPTL2 HSPB2 CBR3 MAP3K7 PPP1R9A GNG11 UGT3A1 FAM241B ARHGDIB CRABP1 SATB2 PDCD2 TMEM108 UNC5B IL21R RUNX1 PPP1R3D P2RY1 DGKA FABP3 STATH SUSD1 PLEKHG4B KRT80 NIBAN2 B4GALNT1 CRIM1 SLC38A1 SEL1L3 TMBIM1 HS3ST5 PKP1 LY96 CCNL1 EPDR1 PLEKHG1 KIF5C CPOX MLLT3 ZMAT3 CPA1 TSPAN18 CNTFR NBL1 HOXC11 ATP8B4 S100A1 MYBPC2 PTPN3 PLAU ADAM15 HBEGF NLGN1 NRP1 APOL6 LPAR1 IFI27L2 CPQ RUBCNL TXNRD2 ST3GAL5 HIPK2 ABLIM3 S100A10 FLRT2 AP2M1 NECTIN2 HERC5 CCDC181 MECOM ZC3H12A FCGR2A RILP NRG2 S100A16 SHC1 MMP16 SOCS2 STXBP1 KIF25 ADAMTS12 MAML2 TSPO SLC4A3 PRKAA2 EPS8 HTRA3 GOLM1 SAGE1 L1CAM ZNF214 MIGA1 ERVW-1 MDGA2 KCND3 IGSF5 DDAH1 MIF4GD TMSB4X OSBPL10 IDS DOCK10 LCA5 PLIN5 PLAAT4 VSTM2A GPSM3 SEMA4D PHF19 SRRM3 ZNF395 C1QTNF2 SHISA4 MEIS3 ZBTB38 SFRP4 IFIT1 LIMD2 KDELR3 TNS1 SLC7A11 PRSS23 APLP1 SCHIP1 IGFBP3 KANK4 TMEM45A MT2A ANKRD28 TBCCD1 GOLIM4 TMEM63C FAM222A ZNF385D RCAN2 KLHL24 GADD45B PRSS12 CORO2A DAB2 FBXO25 MXD4 PALD1 WLS ERBB2 MGP PPP1R14A RIGI PLS1 LAPTM5 SHOX2 HMCN2 PDLIM1 CSRP3 NLRP3 NUPR1 ITGA5 FBXO45 CYSRT1 NCCRP1 LKAAEAR1 MELTF MFGE8 ID4 TRIM25 SP140L EHBP1L1 PLOD2 LRTM1 ECM1 FBLN5 AMOTL2 ARHGEF6 PCDHB14 SAMD9 CREB3L1 RIN2 TNS2 PKIG MAP2 TMEM98 PODXL LYSMD2 DTNA IL17RC SCN9A SFXN3 ARL8A SNX21 KIAA0825 PLD6 PROCR SARDH PRUNE2 CD47 HYI SLC35F2 PIERCE1 CTSV RRAS TNFRSF12A CYP2U1 TGFBR2 CTHRC1 SLC39A8 FRMD4B PRRT4 CHST2 PSAT1 KIF13B IGF2BP2 CEACAM21 SPHK1 TENT5A FOSB IRF9 MYOZ2
Column: 13059_2018_1438_MOESM2_ESM.xlsx-Table_S12-Unnamed_1
Caption: Although the datasets of Ziegenhain et al. [1**2**]  This file includes all supplementary tables. (XLSX 1530 kb)

Paper: PMC5984373
